Gene lists read by software from the paper's tables and supplementary files (Rummagene). Names were converted to human gene symbols, whatever the organism studied; row order is not kept.

Genes (6): IL4, HPRT1, IL18, IL23A, IL2, IL17A
Column: Data_Sheet_1.pdf-0-Target

Paper: PMC13643919
